Paper: PMC9009680
Gene lists read by software from the paper's tables and supplementary files (Rummagene). Names were converted to human gene symbols, whatever the organism studied; row order is not kept.

Column: pone.0266405.s005.xls-human_TCX_gDTU-gene_name
Caption: gene expression alterations prevail in the AD brain at distinct pathological stages (S1 Fig, **S1 Table**)  DEGs and gDTUs identified in the brain of AD or PSP patients compared to controls, and in the brain of 5XFAD and TauD35 mutants compared to wild type mice.Data are organized by group/age.(XLS)  Click here for additional data file
Genes (1459): AAK1, ABCA2, ABCA3, ABCA8, ABCB1, ABCB6, ABHD17B, ABI2, ABR, ACACA, ACLY, ACOT13, ACOT2, ACSL1, ACSL3, ACSS1, ACSS2, ACSS3, ACTN1, ACTN2, ACTN4, ACTR10, ACTR3, ADAM10, ADAR, ADCK2, ADCY2, ADCY3, ADCY6, ADGRB1, ADGRL1, ADGRL2, ADHFE1, ADPGK, AFDN, AFTPH, AGAP2, AGK, AGRN, AGTPBP1, AHDC1, AKAP7, AKAP8L, AKAP9, AKIP1, AKT1, AKT1S1, AKTIP, ALDH1L1, ALDH6A1, ALDH7A1, ALG8, AMD1, ANAPC5, ANAPC7, ANKRD10, ANKRD11, ANKRD12, ANKRD37, ANKRD65, ANKRD9, ANKS6, ANLN, ANXA11, ANXA5, AP2A1, AP3D1, AP3M1, APBB1, APBB3, APC, APC2, APEH, APP, AQP1, ARCN1, ARF3, ARFGEF1, ARFIP2, ARGLU1, ARHGAP21, ARHGAP39, ARHGAP5, ARHGEF17, ARHGEF18, ARHGEF2, ARL16, ARL2BP, ARMC10, ARMCX6, ARMH3, ARNT2, ARPC1B, ARPC4, ARPC5, ARPP19, ARPP21, ARSA, ASAP1, ASPA, ASPH, ATN1, ATOH8, ATOSA, ATP13A1, ATP13A2, ATP13A4, ATP1A1, ATP1A2, ATP1B3, ATP2A2, ATP2B2, ATP2C1, ATP5MC2, ATP6AP2, ATP6V1C1, ATP6V1D, ATP8A1, ATPAF1, ATXN2, ATXN7L3, AZIN1, BACC1, BAIAP2, BAP1, BBIP1, BBS2, BCAR1, BCKDK, BCL6, BCL7C, BCR, BMAL1, BMPR2, BROX, BRWD1, BSG, BTBD2, BUB3, BZW1, C11orf58, C15orf61, C19orf25, C1D, C3, C3orf18, C6orf89, CAB39L, CABIN1, CABP1, CACNB1, CACYBP, CADPS2, CALCOCO1, CALD1, CAMK2D, CAMKK2, CAMLG, CAMTA2, CAPG, CAPN15, CAPRIN1, CAPS, CAPZA2, CAPZB, CARMIL1, CARNS1, CARS2, CAST, CC2D1A, CCDC25, CCDC50, CCDC59, CCM2, CCNG2, CCNQ, CCT4, CCT5, CCT7, CCT8, CD164, CD320, CD46, CD59, CD63, CD74, CD81, CDC14B, CDC37, CDC42, CDC42SE1, CDC42SE2, CDH2, CDK19, CDK20, CDK5RAP2, CDK5RAP3, CDKN2AIP, CDKN2D, CDV3, CELF3, CELF4, CELSR2, CELSR3, CEMIP2, CERCAM, CERS1, CERS2, CHD1L, CHKB, CHN2, CHPF, CHPF2, CHPT1, CHRDL1, CIAPIN1, CKMT1A, CKMT1B, CLASP2, CLCN3, CLCN4, CLCN7, CLDN11, CLDN12, CLEC16A, CLIP1, CLIP2, CLK1, CLK4, CLPTM1L, CLSTN1, CLTA, CLTB, CLTC, CMTM4, CNDP1, CNDP2, CNIH1, CNKSR2, CNN3, CNOT1, CNOT12, CNOT9, CNR1, CNRIP1, CNTN1, CNTNAP2, CNTNAP4, COBL, COL18A1, COL6A1, COLGALT2, COMMD3, COQ4, COQ8A, COQ9, CPLX2, CPNE2, CPSF1, CPSF2, CPSF7, CRK, CRLS1, CRTAP, CRYAB, CRYL1, CSDE1, CSF1R, CSNK1A1, CSNK1G3, CSTPP1, CTBP1, CTBP2, CTNNA1, CTNNA2, CTNNB1, CTNND1, CTSB, CTSC, CTSD, CTSH, CTTN, CUL2, CUL3, CUL9, CXCL16, CYB5B, DACT3, DAZAP2, DCLK2, DCN, DCTN2, DDB1, DDX1, DDX17, DDX25, DDX3X, DDX5, DDX54, DDX6, DELE1, DENND2B, DENND3, DGCR2, DGCR8, DGKB, DHX30, DHX9, DIP2A, DIPK1C, DIPK2A, DKK3, DLD, DLG2, DLGAP3, DMAC1, DNAJA2, DNAJB2, DNAJB4, DNAJB6, DNAJC10, DNAJC13, DNAJC5, DNM1L, DPM2, DR1, DTD2, DTNA, DTNBP1, DTX1, DUS1L, DUSP6, DVL1, DVL3, DYNC1I2, DYSF, ECE2, ECSIT, EDEM3, EDIL3, EFEMP1, EFHD1, EFNA1, EFR3A, EFTUD2, EGFL7, EGLN1, EHBP1, EIF2B5, EIF2S3, EIF3A, EIF3E, EIF3M, EIF4A2, EIF4E, EIF4G2, EIF6, ELAC2, ELMO1, ELMO2, ELOVL7, ELP1, ELP5, ELP6, EMC10, EMC3, EML3, ENAH, ENOPH1, ENTPD6, EP400, EPAS1, EPB41L1, EPB41L2, EPHA4, EPS15, ERBB3, ERCC3, ERF, ERGIC2, ERGIC3, ERI3, ERP29, ESAM, ETFDH, EVI2A, EVL, EWSR1, EXD3, EXT2, EZH1, F3, FAAP20, FABP3, FADS2, FAHD2A, FAM107B, FAM174A, FAM219A, FAM228B, FAM229B, FAM3A, FAM47E, FAM50A, FAR1, FASTKD3, FBRS, FBXL2, FBXL5, FBXO11, FBXO31, FBXO7, FCF1, FCGR1A, FCGR3A, FDFT1, FERMT2, FEZ2, FGFR1OP2, FGFR2, FGFR3, FHIP1B, FHL1, FKBP2, FKBP9, FLNA, FLYWCH1, FMC1, FMNL2, FN1, FNBP1, FOLH1, FOSL2, FOXJ3, FOXO3, FPGS, FRYL, FTO, FTSJ1, FUT8, FYN, FYRD1, G6PC3, GAB1, GABBR1, GABPA, GABRA1, GABRG2, GADD45A, GALNT15, GALNT16, GALNT8, GANAB, GAR1, GART, GATAD1, GBA2, GCA, GDE1, GET1, GFM1, GFOD1, GFOD2, GIT1, GJB6, GLDN, GLG1, GLRX2, GLS, GLUL, GLYR1, GMFG, GNAI1, GNAO1, GNS, GOLGA7, GOLIM4, GOLM2, GOPC, GORASP1, GORASP2, GPATCH11, GPBP1, GPC1, GPCPD1, GPHN, GPI, GPM6B, GPRASP1, GPRC5B, GPSM1, GRAMD4, GRB2, GRIA2, GRIA4, GRID1, GRIK5, GSN, GSPT1, GSTM3, GSTM5, GTF3C5, H2AC6, H2AZ2, HADHB, HAPLN2, HAX1, HCFC1, HCN1, HDAC2, HDAC5, HDAC7, HDHD3, HDLBP, HECTD4, HEPH, HERC1, HHATL, HIKESHI, HIPK1, HMCES, HMG20A, HMGN1, HNMT, HNRNPA3, HNRNPDL, HNRNPF, HNRNPK, HNRNPLL, HNRNPR, HNRNPU, HOMER3, HP1BP3, HPS3, HSD17B4, HSPA8, HSPD1, HTRA1, HUWE1, ID3, IDH2, IFFO1, IFI16, IFIT2, IFIT3, IFNGR1, IFRD2, IFT27, IFT46, IGSF11, ILF2, ILF3, ILK, IMMT, IMPDH1, INO80E, INTS1, INTS3, IP6K1, IP6K2, IPO13, IQGAP1, IRAG1, IRF2BP2, IRF3, IRGQ, ITFG1, ITGA7, ITGAV, ITGB1BP1, ITGB4, ITM2B, ITPRID2, ITSN1, IVNS1ABP, IZUMO4, JAM3, JCAD, JKAMP, JMJD1C, JOSD2, JPH4, JTB, KALRN, KANK1, KANK2, KANSL1L, KAT5, KCMF1, KCNC1, KCNC4, KCNE4, KCNIP1, KCNIP3, KCNJ10, KCNN1, KCTD20, KCTD3, KCTD6, KDM1B, KDM4B, KDM5C, KEAP1, KIAA0513, KIAA0930, KIAA1755, KIDINS220, KIF1A, KIF1B, KIF5C, KLHL21, KMT2C, KMT5A, KNOP1, KTN1, LAMA5, LAMB2, LAMP2, LAMTOR3, LANCL1, LARP6, LARP7, LCNL1, LDHA, LDLR, LGALS3BP, LGI1, LGI3, LGMN, LHPP, LHX2, LIFR, LIG4, LIMK2, LINGO1, LIPA, LMO2, LMTK1, LNPK, LPCAT1, LPL, LRATD2, LRFN3, LRIG1, LRP1, LRP10, LRP4, LRRC32, LRRC47, LRRC4B, LRRC8A, LRSAM1, LSS, LTBP3, LTO1, LUC7L2, LYRM4, LYSMD2, M6PR, MADD, MAGOH, MAN2A1, MAP4, MAPK3, MAPKBP1, MAPRE2, MARF1, MAT2A, MAT2B, MATR3, MBNL1, MBNL2, MBOAT7, MBP, MBTPS1, MCCC1, MCL1, MCM3AP, MCMBP, MCRIP1, MDN1, MEA1, MEAF6, MED14, MED23, MED7, MEIS2, MEMO1, MEPCE, MERTK, METAP2, METTL9, MFAP3L, MFN1, MGAT5B, MICU1, MIEN1, MINDY1, MKNK2, MMS19, MOB4, MOBP, MON1A, MORC3, MORF4L2, MPC2, MPDZ, MPP2, MPRIP, MRI1, MRPL19, MRPL32, MRPL42, MRPL51, MRPS21, MRPS23, MRTFB, MTA1, MTA2, MTERF2, MTFR1L, MTIF3, MTMR2, MTMR3, MTOR, MTREX, MTRFR, MTSS1, MTX1, MXI1, MXRA7, MYBBP1A, MYCBP2, MYL5, MYL6, MYO10, MYO18A, MYRIP, MZF1, NAA20, NAA38, NAA50, NABP2, NACC2, NADK2, NAPA, NAXD, NBAS, NBPF14, NCAM2, NCK2, NCLN, NCOA4, NCOA7, NDRG1, NDST2, NDUFA5, NDUFA9, NDUFAF6, NECAB3, NECAP1, NECAP2, NELFA, NELFB, NELFCD, NELL2, NEMF, NEURL4, NF1, NF2, NFASC, NFE2L1, NFE2L2, NFIB, NGEF, NINJ2, NIPBL, NLGN3, NME2, NOL11, NOL4L, NOL6, NOLC1, NOMO1, NOMO2, NPC1, NPDC1, NPR2, NPRL2, NPRL3, NPTN, NR2E1, NR2F1, NRBP2, NRCAM, NRDC, NRSN1, NSA2, NSFL1C, NSG1, NSMF, NT5C3B, NT5DC1, NTAN1, NTM, NTNG2, NUBP2, NUCB2, NUMA1, NUP214, NUPR1, NXPH3, OARD1, OCIAD1, ODC1, OFD1, OGA, OGFRL1, OGT, OLFM2, OLIG1, OPALIN, ORMDL1, OSBPL9, OSTM1, OTUD5, OTUD7A, P4HA1, P4HB, P4HTM, PABPN1, PACSIN2, PAIP1, PALLD, PALM, PAM, PAPOLA, PAQR3, PAQR4, PAQR8, PARP6, PARVB, PAXBP1, PC, PCBP4, PCDHGC3, PCGF3, PCMTD1, PCNP, PCNX3, PCNX4, PDCD2, PDCD5, PDCD6, PDCD6IP, PDE2A, PDIA2, PDLIM5, PDZD2, PDZRN3, PEDS1, PEX2, PFKFB3, PFKL, PFKP, PFN2, PGAP3, PGBD5, PGS1, PHAX, PHF2, PHLDA3, PHYHIPL, PI4KA, PI4KB, PIANP, PIEZO1, PIGC, PIGS, PIGX, PIK3R3, PIK3R4, PITPNB, PITPNC1, PITRM1, PJA2, PKD1, PKM, PLCD3, PLCL1, PLEC, PLEKHA1, PLEKHA6, PLEKHG3, PLEKHH1, PLEKHM2, PLIN2, PLK2, PLP1, PLTP, PLXNB1, PLXNB2, PLXND1, PNKD, PNPLA2, PNPLA6, PNPLA8, PNPT1, PNRC1, POFUT4, POGK, POLL, POLR2B, POLR2F, POLR2L, POLR3H, POLRMT, POM121, POMGNT1, POR, PPCS, PPDPF, PPFIA1, PPFIA2, PPFIBP1, PPIG, PPM1A, PPP1CA, PPP1R13B, PPP1R1B, PPP1R2, PPP1R3E, PPP2R2A, PPP2R2B, PPP3CB, PPP4R3B, PPP6R3, PPT1, PRDM2, PREPL, PREX1, PRICKLE2, PRKAB1, PRKACB, PRKCI, PRNP, PRPF39, PRPF40A, PRR12, PRR18, PRRC2B, PRXL2A, PSAP, PSENEN, PSMA2, PSMC4, PSMC6, PSMD13, PSME3, PSME4, PSMG1, PTBP1, PTGDS, PTH1R, PTPN1, PTPN13, PTPN18, PTPRA, PTPRF, PTPRN, PTPRN2, PTPRZ1, PUM2, PWP1, QSOX1, R3HCC1, RAB11A, RAB11FIP5, RAB18, RAB21, RAB4A, RAB5B, RAB9A, RABEPK, RABGAP1L, RAD23B, RAI1, RALGAPA1, RALGDS, RANGRF, RAP1GAP2, RAP2C, RAPGEF3, RAPGEF5, RBBP7, RBIS, RBL2, RBM10, RBM14, RBM22, RBM25, RBM33, RBM4, RBM6, RCBTB1, RCC1L, RCN2, RDH14, RDX, REEP6, RELA, RESF1, RFK, RFNG, RFTN2, RFX2, RFXANK, RGS1, RGS10, RGS5, RHBDL1, RHOC, RIC8A, RIMKLB, RIOK3, RIOX2, RNASE1, RNF13, RNF130, RNF145, RNF146, RNF167, RNF182, RNF187, RNF215, RNF220, RNF38, RNF40, RNPEPL1, RPAP1, RPN2, RPS2, RPS24, RPS4X, RPS6KA2, RPS6KB2, RPUSD1, RRAGD, RRP12, RSL1D1, RSRP1, RTN4, RTRAF, RUSC1, S1PR5, SACM1L, SAMD4B, SAMHD1, SAP18, SAR1B, SAT1, SAT2, SATB1, SAV1, SBF1, SCAP, SCARB1, SCARB2, SCN4B, SCOC, SCP2, SCPEP1, SDC2, SDF2, SDHAF2, SDHB, SDR39U1, SEC14L2, SEC16A, SEC23B, SEC61A1, SEC62, SEC63, SECISBP2, SECISBP2L, SELENOF, SELENON, SEPTIN11, SEPTIN4, SEPTIN7, SEPTIN8, SERBP1, SERPING1, SERPINH1, SESN1, SETX, SEZ6L2, SFRP1, SFXN5, SGCE, SGK1, SGK3, SGSM2, SH3BGR, SH3BGRL3, SH3BP5, SH3GLB2, SHANK1, SHC1, SHC2, SIAE, SIN3A, SKIC8, SKP1, SLC11A2, SLC15A4, SLC16A9, SLC1A3, SLC22A23, SLC25A25, SLC25A27, SLC25A29, SLC25A3, SLC25A37, SLC25A4, SLC25A46, SLC27A4, SLC2A1, SLC30A3, SLC30A5, SLC30A9, SLC35A5, SLC35B3, SLC38A10, SLC38A5, SLC39A10, SLC39A12, SLC39A3, SLC39A9, SLC41A1, SLC44A2, SLC4A2, SLC68A1, SLC6A8, SLC71A2, SLC75A1, SLC7A5, SLC7A8, SLC9A6, SLCO3A1, SLCO4A1, SLX1A, SMAP1, SMARCA1, SMARCA5, SMARCB1, SMARCD1, SMNDC1, SMOC1, SMPD1, SMPD4, SNAP25, SNAPC5, SNORC, SNPH, SNRK, SNRNP200, SNRNP40, SNRPB2, SNRPD1, SNW1, SNX14, SNX21, SNX5, SNX6, SORBS1, SORBS2, SP3, SPARC, SPATA13, SPCS2, SPEG, SPG11, SPNS2, SPOCK1, SPSB3, SPTAN1, SPTBN1, SPTLC1, SPX, SQLE, SRC, SRCAP, SREK1, SRGAP3, SRI, SRP72, SRRM2, SRRM3, SRSF3, SRSF5, SRSF6, SSR1, ST13, ST6GAL1, STAB1, STAG3, STARD7, STAU1, STIM1, STIM2, STK39, STMN1, STOM, STOX1, STRADB, STT3A, SUCLA2, SUGP1, SULF2, SUMF2, SUMO2, SUPT5H, SUPT7L, SVIP, SYN1, SYNE1, SYNJ2, SYNM, SYT3, SYTL2, TAFA5, TAGLN, TAGLN3, TAOK2, TARDBP, TARS1, TAX1BP1, TBC1D1, TBC1D15, TBC1D23, TBC1D2B, TBC1D9B, TBCD, TBL1XR1, TCEAL9, TCF25, TCF4, TCP1, TELO2, TEX2, TF, TFE3, TFEB, TFIP11, TFRC, TGM2, THBS4, THOC2, THOP1, THRA, TIMMDC1, TIMP2, TIPARP, TJP1, TKT, TLCD5, TLK2, TLN1, TM2D2, TMBIM4, TMBIM6, TMCC2, TMED5, TMEM106B, TMEM109, TMEM123, TMEM126B, TMEM127, TMEM132A, TMEM132B, TMEM179B, TMEM184B, TMEM240, TMEM50A, TMEM59, TMEM63B, TMEM69, TMTC2, TMTC4, TMX1, TNFSF12, TNRC6C, TOB1, TOM1, TOMM22, TOP2B, TP53BP2, TPD52L1, TPD52L2, TPM2, TPM4, TPP1, TPRA1, TRAK1, TRAPPC11, TRAPPC9, TRIB2, TRIM28, TRIM47, TRIP12, TRIQK, TRMT112, TRPC4AP, TSC22D3, TSN, TSPAN14, TSPAN3, TSPAN33, TSPOAP1, TTBK1, TTC14, TTC3, TTC5, TTC7B, TTC8, TTLL7, TTYH3, TVP23B, TXNDC11, TXNRD1, TYK2, TYRO3, U2SURP, UBE2A, UBE2D2, UBE2E1, UBE2E2, UBE2E3, UBE2G1, UBE2G2, UBE2N, UBR3, UBR4, UBTF, UBXN11, UBXN4, UCK1, UFD1, UFSP2, UHMK1, UHRF2, UNC13C, UNC50, UNC5B, UPF1, UPP1, UQCC1, UQCC6, UQCRC2, URM1, USP10, USP14, USP16, USP19, USP20, USP30, USP33, USP40, USP5, USP7, UTP23, VAPA, VAPB, VCP, VEZF1, VGLL4, VHL, VOPP1, VPS13D, VPS41, VPS4A, VPS51, VPS8, VPS9D1, VSIG10, VTA1, VTI1B, VWA1, VWF, WAC, WAPL, WASF3, WASHC5, WBP1L, WDR11, WDR26, WDR47, WDR48, WDR6, WDR74, WLS, WRNIP1, WWC1, WWOX, WWP1, WWP2, XIAP, XPO1, XPO6, XRCC6, YBX3, YIPF1, YIPF2, YIPF4, YJEFN3, YPEL4, YWHAZ, YY1AP1, ZBED5, ZBTB1, ZBTB17, ZDHHC5, ZDHHC9, ZFAND1, ZFAND3, ZFAND6, ZFC3H1, ZFP36L1, ZFP62, ZFPL1, ZFR, ZFR2, ZFYVE16, ZFYVE27, ZHX1, ZKSCAN1, ZMAT1, ZMIZ2, ZMYND8, ZNF12, ZNF219, ZNF263, ZNF280D, ZNF326, ZNF512, ZNF532, ZNF544, ZNF608, ZNF621, ZNF639, ZNF644, ZNF706, ZNF710, ZNF91, ZNG1B, ZRANB2, ZSWIM7, ZYX
